Paper: PMC7608331
Gene lists read by software from the paper's tables and supplementary files (Rummagene). Names were converted to human gene symbols, whatever the organism studied; row order is not kept.

Column: 41401_2020_367_MOESM2_ESM.xlsx-Down-regulated_protein-Unnamed_1
Caption: degradation substrates between the DMSO- and CC-885-treated groups (Supplementary Fig. S2 and Supplementary Table **S1**)  Supplementary Tables S1-S3
Genes (35): CYP1B1 CD99L2 CYP24A1 CDK4 FTL BCAM CLU LGALS3BP GOLM1 UBE2C HLA-C MORF4L1 AMFR AXL GNL3L SCD LAMA5 BNIP3L SERF2 PLK1 ETF1 B2M CNTN1 GSPT1 SQSTM1 MUC5AC SLC6A6 ATP6AP1 UBE2S TGFBI MLPH UBL5 CA12 IGFBP4 NRCAM

Column: 41401_2020_367_MOESM5_ESM.xlsx-Sheet1-Unnamed_1
Caption: Supplementary Table S6
Genes (19): GNL3L SERF2 ATP6AP1 UBE2S PLK1 GOLM1 CLU UBE2C NRCAM UBL5 BCAM LGALS3BP B2M GSPT1 BNIP3L HLA-C ETF1 CD99L2 FTL
